Gene lists read by software from the paper's tables and supplementary files (Rummagene). Names were converted to human gene symbols, whatever the organism studied; row order is not kept.

Genes (60): FCRL1, TIMMDC1, ELMO1, ZBTB46, CXCR5, AGBL2, EPS15L1, TRAF3, DKKL1, CLEC16A, CDH3, EOMES, MLANA, TET2, SLC2A4RG, VCAM1, SLAMF7, CD69, AHI1, TNFSF14, BCL10, RGS14, GALC, NDFIP1, ZMIZ1, TSFM, ZFP36L1, STAT4, IFI30, IL2RA, PHGDH, SLC44A2, BACH2, CENPO, TYMP, SLC9A8, CD40, MAPK1, VMP1, PLEKHG5, MERTK, DDAH1, IQGAP1, TYK2, PXT1, STAT3, CBLB, TNFRSF1A, SP140, MMEL1, INAVA, IQCB1, PITPNM2, MALT1, JAZF1, FOXP1, EVI5, WWOX, CD86, ANKRD55
Column: pone.0117993.s003.xlsx-Table_S2-Unnamed_1
Caption: **S2 Table**  List of SNPs within MS-GWAS candidate gene murine orthologues between C57BL/6J and PWD/PhJ mouse strains.(XLSX)  Click here for additional data file

Paper: PMC4324900
